Paper: PMC7843779
Gene lists read by software from the paper's tables and supplementary files (Rummagene). Names were converted to human gene symbols, whatever the organism studied; row order is not kept.

Column: 13300_2020_960_MOESM1_ESM.docx-0-Gene
Caption: Supplementary file1 (DOCX 672 kb)
Genes (13): ABCC8 APPL1 BLK CEL GATA6 GCK IER3IP1 INS KCNJ11 KLF11 NEUROD1 PAX4 PDX1

Column: 13300_2020_960_MOESM1_ESM.docx-0-Diagnosis
Caption: Supplementary file1 (DOCX 672 kb)
Genes (8): APPL1 BLK CEL HNF1A HNF1B HNF4A KLF11 PAX4

Column: 13300_2020_960_MOESM1_ESM.docx-0-Gene_1
Caption: Supplementary file1 (DOCX 672 kb)
Genes (16): EIF2AK3 FOXP3 GATA4 GLIS3 INSR IRS1 LMNA MNX1 NEUROG3 NKX2-2 PPARG PTF1A RFX6 SLC19A2 SLC2A2 WFS1

Column: 13300_2020_960_MOESM1_ESM.docx-2-Diagnosis
Caption: Supplementary file1 (DOCX 672 kb)
Genes (5): HNF1A HNF4A KLF11 LMNA PDX1
